Paper: PMC3823663
Gene lists read by software from the paper's tables and supplementary files (Rummagene). Names were converted to human gene symbols, whatever the organism studied; row order is not kept.

Column: nihms494384.nxml--variables
Caption: adipocyte size and expression levels of resistin, IL-6, TNF-α, PAI, and adiponectin were observed (**Table 4**)  Cross-depot correlations in adipocyte size and adipokine gene expressionadipocyte sizeresistinIL-6PAI-1TNF-αadiponectinvisfatinMCP-1angiotensinogen-1leptinCD68
Genes (6): LEP, IL6, CD68, CCL2, ADIPOQ, SERPINE1

Column: nihms494384.nxml--Unnamed_0
Genes (8): RETN, IL6, CCL2, CD68, SERPINE1, ADIPOQ, SLC33A1, LEP

Column: nihms494384.nxml--Parameter
Genes (7): IL6, ADIPOQ, CCL2, CD68, SERPINE1, LEP, RETN
